Paper: PMC5242521
Source: Rummagene, which extracts columns of genes from supplementary tables. Genes are given as human symbols even where the study used another organism, and not in the table's order.

Column: pone.0169480.s004.docx-0-Transporter
Caption: of cells and reference substrates and inhibitors used for transport assays are summarized in **S3 Table**  Parameters of drug transport assays.(DOCX)  Click here for additional data file
Genes (7): SLCO1B1, SLC47A2, SLCO2B1, SLCO1B3, ABCG2, SLC47A1, SLC22A8
